Gene lists read by software from the paper's tables and supplementary files (Rummagene). Names were converted to human gene symbols, whatever the organism studied; row order is not kept.

Genes (11): HMOX1, CTCF, SOD2, GAPDH, MYC, IL17A, HSPA1A, SOD1, HSP90AB1, IL17F, NQO1
Column: ADVS-13-e12422-s001.docx-1-Primer

Paper: PMC12767101
